Paper: PMC9424905
Gene lists read by software from the paper's tables and supplementary files (Rummagene). Names were converted to human gene symbols, whatever the organism studied; row order is not kept.

Column: fimmu-13-970950.nxml--gene
Caption: regression further screened out 21 prognostic genes for constructing the risk predictive model ( **Table 3**)  The 21 prognostic genes for constructing the risk predictive modelENSG00000213186ENSG00000155511ENSG00000174371ENSG00000079337ENSG00000263513ENSG00000224883ENSG00000219626ENSG00000165923ENSG00000106541ENSG00000206113ENSG00000137691.13ENSG00000150556ENSG00000188505ENSG00000168268ENSG00000165695ENSG00000213085ENSG00000269343ENSG00000183779ENSG00000141294Not Available
Genes (100): ADCY6 AGBL2 AGR2 AK8 APBA2 ARNT2 ASF1A ASPM BRIP1 CASD1 CCDC160 CCNG2 CENPF CENPQ CENPU CEP55 CFAP45 CFAP99 CHEK2 CNIH2 CTSF CYB5D2 DLGAP5 DNAH5 DUSP4 E2F8 ERMARD EXO1 EXOC6 EZH2 FAM111B FAM219A FAM228B FOLH1 FOXM1 FRY FUT8 FYB2 GJC3 GRIA1 GTSE1 HELLS HMGCL IKBKB INAVA KCNK6 KIAA0040 KIF11 KIF14 KIF18A KITLG KRT37 LRGUK LRRC46 LRRC8D LYPD6B MCM6 NCCRP1 NEIL3 NFIA NT5DC2 NUS1 OSCP1 PAK1IP1 PATZ1 PDK1 PER2 PIGA PLPPR3 PSD3 PTPN2 RAD51AP1 RAPGEF3 RHNO1 RHOB RUMY3 SEPTIN3 SLC1A4 SPACA9 ST6GALNAC6 ST8SIA6 SUMO2 TEX9 TMPO TOM1L2 TPCN1 TRERF1 TRIM3 TRIM59 TTC39C TYMS VWA2 YES1 ZDHHC1 ZNF586 ZNF587B ZNF703 ZNF883 ZNF92 ZWILCH

Column: fimmu-13-970950.nxml--Ensembl_Version
Genes (17): AGBL2 AGR2 AK8 CFAP45 CFAP99 EXO1 FAM228B GRIA1 LRRC46 LYPD6B NCCRP1 NT5DC2 RAPGEF3 RUMY3 TRIM59 ZNF587B ZNF703
